Paper: PMC12318824
Gene lists read by software from the paper's tables and supplementary files (Rummagene). Names were converted to human gene symbols, whatever the organism studied; row order is not kept.

Column: MCO2-6-e70311-s001.pdf-1-gene
Genes (39): ANXA2, CCL4, CD7, CD74, CLIC1, CST7, DUSP2, EIF5A, EPSTI1, FGFBP2, GAPDH, GNLY, GZMA, HLA-B, HLA-DPA1, HLA-DPB1, HLA-DRB1, HOPX, ID2, IFI27, IFI44L, IFI6, IFITM1, IFITM2, ISG15, KLRD1, LY6E, MT2A, MYO1F, NBEAL1, PRF1, PSMB9, PTGER2, RGS1, RPS26, SH3BGRL3, SRGN, XAF1, ZFP36

Column: MCO2-6-e70311-s001.pdf-2-LGALS1
Genes (18): BST2, C12orf75, CALR, CCL5, CD8A, CD99, CTSC, FLNA, GZMB, GZMH, IER2, ITGB2, MX1, PPP1R15A, PSME2, RHOA, S100A11, SMDT1
